Source: Rummagene, which extracts columns of genes from supplementary tables. Genes are given as human symbols even where the study used another organism, and not in the table's order.

Genes (44): ACADS, ANXA1, ASPH, CD44, CDV3, CKAP4, CLIC4, CNN1, CSDE1, DBNL, DCTN1, DDAH2, EEA1, ESYT1, FBLN1, GBP1, GBP2, GNAI3, GPD1L, GSTT1, HYOU1, IFIT3, LSP1, MAP1A, MVP, MYH10, MYOC, NUMA1, PLIN1, PYGM, RAC2, RBM25, RRAS2, SEPTIN9, STAT1, STRN3, TAP2, TMED7, TNNC2, TNNI2, TNNT3, UCHL1, VAT1, VWF
Column: fimmu-10-01040.nxml--Gene_Symbol
Caption: different interferon types (detailed list of increased proteins controlled by interferons is provided in **Table 2**)  List of proteins altered in abundance and controlled by interferon-mediated processes (based on “Interferome” database)ENSG00000034971ENSG00000128340ENSG00000115415ENSG00000013364ENSG00000136279ENSG00000065135ENSG00000130592ENSG00000204267 ENSG00000250264ENSG00000213722ENSG00000117228 ENSG00000225492ENSG00000091527ENSG00000119917ENSG00000184640 ENSG00000261843ENSG00000204843ENSG00000119707ENSG00000134970ENSG00000166963ENSG00000137497ENSG00000133026ENSG00000077942ENSG00000196792ENSG00000009307ENSG00000108828ENSG00000139641ENSG00000133818ENSG00000136026ENSG00000169504ENSG00000166819ENSG00000162645ENSG00000102189ENSG00000110799ENSG00000135046ENSG00000130176ENSG00000149428ENSG00000154277ENSG00000026508ENSG00000101470ENSG00000130598ENSG00000130595ENSG00000122971ENSG00000184674ENSG00000198363ENSG00000068976ENSG00000152642

Genes (40): ACADS, ANXA1, ASPH, CD44, CDV3, CKAP4, CLIC4, CNN1, CSDE1, DBNL, DCTN1, DDAH2, EEA1, ESYT1, FBLN1, GBP2, GNAI3, GPD1L, HYOU1, IFIT3, LSP1, MAP1A, MVP, MYH10, MYOC, NUMA1, PLIN1, PYGM, RAC2, RBM25, RRAS2, STAT1, STRN3, TMED7, TNNC2, TNNI2, TNNT3, UCHL1, VAT1, VWF
Column: fimmu-10-01040.nxml--Ensembl_ID

Paper: PMC6522546
